Gene lists read by software from the paper's tables and supplementary files (Rummagene). Names were converted to human gene symbols, whatever the organism studied; row order is not kept.

Genes (219): ZXDA, PRR20B, METTL2B, NUTM2A, PRAMEF17, TUBB8B, CTAGE8, GPR42, GOLGA6C, MAGEA3, GSTT2B, PPIAL4G, OR2T2, GAGE12D, CGB3, AMY1C, H2AC19, CGB5, SPANXB1, TBC1D3I, SSX2B, BOLA2B, ALG10, SPDYE11, CXorf51B, LCE2C, OR2A4, PRAMEF33, TAF11L7, OR51A2, RRP7A, H2AC18, HSFX2, OCM2, FCGR2C, FAM236C, SSX4B, BOLA2-SMG1P6, FRG2B, PRAMEF19, CYP4F12, DHRS4, CLEC18B, POLR2J3, OR4K1, GAGE12H, CLPS, USP17L22, PRSS2, MBD3L2, HPR, SSU72L3, MRGPRX1, POLR2J2, GPAT2, GOLGA8S, TAF11L5, GAGE12E, PGA3, MUC20, PRAMEF10, SCYGR1, CTAG1A, SSX1, GAGE2A, TUBA3E, H2BW2, HBA2, FAM236A, GOLGA6B, ORM1, KIR2DL3, PRAMEF9, SSU72L4, XAGE1B, PGA4, SULT1A3, NPIPB7, UPK3BL1, F8A2, VCY1B, CSAG1, ZNF285, ETDB, FRG2, GSTT2, EIF5AL1, OR2T35, GOLGA6D, LOC102723407, MAGEA6, SSX3, GGTLC3, DEFA1B, OR2T29, TINF2, SLX1B, OR2T34, CCL3L1, RABL2B, SSX2, SPANXA2, RIMBP3, MAGEA9B, SCGB1C1, CYP2D6, TPSB2, TAF11L9, FTSJ1, OXCT2, GAGE12B, MAGED4, PRAMEF7, CLEC18C, SPANXD, ORM2, GOLGA6L9, FAM25A, AMY1B, CSAG3, TAF11L10, SSX4, PRAMEF5, H4C14, USP17L3, OR4K5, RASA4B, OR2A1, FRG2C, PRR20A, SSU72L2, CSAG2, AMY1A, LILRA6, GOLGA6A, KIR2DS4, OR2A42, OR2T11, SPATA31D4, TAF11L3, TAF11L13, CTAGE6, TUBA3D, VCY, PSG4, ETDA, GTPBP6, METTL2A, USP17L11, RABL2A, SLC35G4, KIR2DL1, DEFA3, NUTM2D, TMEM191C, C4A, MBD3L4, OR2A7, CLCNKB, H4C15, TRIM49, NPIPA8, OR4A47, RHOXF2, MAGEA2B, GAGE13, OR2T7, ACOT1, GAGE12J, OCM, OR4F17, PRAMEF18, ERVV-1, OR2T3, TRIM43B, SLX1A, CENPVL2, DDT, TAF11L6, CKMT1A, CTAGE15, MAGEA9, OR2T27, NUTM2G, FAM156B, CGB1, RFPL4AL1, UBTFL1, TCP11X1, UPK3BL2, DDTL, TRIM43, RLN1, GK3, MAGEA12, ALG10B, SPANXA1, CXorf49, TCP11X2, SMIM39, CGB2, DGCR6, RFPL4A, FAM236B, XAGE1A, SULT1A4, MBD3L3, PRR20C, CCL4L2, MAGEA2, PRAMEF8, KCNJ18, GOLGA6L1, PRB4, H2AB2, GAGE2E, ANXA8L1, H3C14, GOLGA6L7
Column: 13059_2024_3252_MOESM2_ESM.xlsx-Sheet1-Unnamed_6

Paper: PMC11046930
